Paper: PMC10866908 (part 1 of 2)
Gene lists read by software from the paper's tables and supplementary files (Rummagene). Names were converted to human gene symbols, whatever the organism studied; row order is not kept.

Column: 41467_2024_45561_MOESM5_ESM.xlsx-Sheet1-Unnamed_1; 41467_2024_45561_MOESM5_ESM.xlsx-Sheet2-ACC
Genes (77): ADAP2, AKR1C2, APOLD1, ARHGAP1, BATF3, CAPG, CCL8, CD38, CD48, CHST14, CMTM3, CNRIP1, COMMD9, CWF19L2, DUSP6, DUT, EIF2D, EXT2, FABP5, FGF1, FOSL1, GABPB1, GCNT3, HLX, HRCT1, IFNAR2, IL10RA, ITGAL, KCNJ15, KLRC3, KLRC4-KLRK1, KRT16, KRT73, LAIR2, LAX1, LCP1, LGI4, LHX6, LYL1, LYPD3, ME3, MEOX2, MT1B, NMU, OASL, OR5K1, PAPSS1, PDLIM1, PECAM1, PLSCR1, PNMA5, POLR2L, PTBP2, PTGES, PTPN18, PYGB, RGS17, RIGI, RPL21, RPL8, RSPO3, RYK, SCGB1D1, SIT1, SLAMF8, SNAI2, SPDYE6, SPMIP9, ST8SIA6, TFPI2, TMEM238, TUBB, USP24, WDR43, ZDHHC6, ZNF217, ZPLD1

Column: 41467_2024_45561_MOESM5_ESM.xlsx-Sheet1-Unnamed_2; 41467_2024_45561_MOESM5_ESM.xlsx-Sheet2-BLCA
Genes (86): ABCB8, ADAP2, ALG3, AMDHD2, AMY1B, BATF3, C11orf58, CAPG, CCDC88A, CCL8, CD38, CD48, CFI, CHRNE, CLIC1, CLPTM1L, CLTA, CMTM3, CNRIP1, COL4A2, COMMD9, CREM, DUT, EHD2, EMC6, EXT2, FADS3, FCER2, FGF1, FOSL1, GABPB1, GNG2, GUCD1, HLX, HRCT1, IL10RA, ITGAL, KLRC3, KLRC4-KLRK1, LAIR2, LAX1, LCP1, LYL1, MAFB, MEOX2, MICA, MMGT1, MT2A, NAB2, NDST1, NXN, OASL, PECAM1, PIGT, PLSCR1, POLR2L, PRDX4, PRRX1, PRRX2, PUF60, RAB1B, RASGRP1, RCE1, RIGI, RIOK1, RSPO3, SBK2, SGCB, SIT1, SLAMF8, SNAI2, SNX3, SPATA2, SRD5A1, STX2, TBXA2R, TFPI2, TLR3, TMEM208, TNFRSF14, TNIP3, TUBB, USP5, VCP, WDR70, ZPLD1

Column: 41467_2024_45561_MOESM5_ESM.xlsx-Sheet1-Unnamed_3; 41467_2024_45561_MOESM5_ESM.xlsx-Sheet2-BRCA
Genes (90): ADAP2, AKIRIN1, ALG3, ARPC3, ATXN7L2, BATF3, CAPG, CCDC88A, CCL8, CD38, CD48, CFI, CLIC1, CLPTM1L, CLTA, CMTM3, COMMD9, COX7B, CREM, CTSV, DIAPH2, EEF1B2, EMC6, EXO1, EXOSC5, FADS3, FAM209A, FCER2, FOSL1, FUT5, GJB4, GNG2, HLX, HRCT1, IFNAR2, IL10RA, IRF9, ITGAL, KCNJ15, KLHL14, KLRC3, KLRC4-KLRK1, KRT38, KRT73, LAIR2, LAX1, LCP1, LIPG, LSP1, LTA4H, LYL1, MAFB, NR1H2, NXN, OASL, PDCD2L, PDYN, PECAM1, PLAGL1, PLSCR1, PNMA5, POM121L2, PPP1R7, PRDX4, PRRX2, PTP4A1, PXT1, RASGRP1, RIGI, RIOK1, RPL21, RSPO3, SAFB, SIT1, SLAMF8, SLC18B1, SNAI3, SNX3, SPMIP9, SRD5A1, SYT15, TLR3, TMEM208, TMEM50A, TNFRSF14, TNIP3, TRPV3, TRPV6, TUBB, VCP

Column: 41467_2024_45561_MOESM5_ESM.xlsx-Sheet1-Unnamed_4; 41467_2024_45561_MOESM5_ESM.xlsx-Sheet2-CESC
Genes (53): ADAP2, AKT1S1, ARPC3, BATF3, CAPG, CCL8, CD38, CD48, CFI, CLTA, CMTM3, COMMD9, CPM, CREM, FADS3, FCER2, GABPB1, GNG2, HLX, IFNAR2, IL10RA, ITGAL, KLRC3, KLRC4-KLRK1, LAIR2, LAX1, LCP1, LSP1, LTA4H, LYL1, MAFB, MBOAT4, MICA, MT2A, NR1H2, OASL, PECAM1, PLSCR1, POLR2L, PTGES, RASGRP1, RIGI, RPL8, SIT1, SLAMF8, TLR3, TMEM208, TMEM50A, TNFRSF14, TNIP3, TP53INP1, VCP, ZNF829

Column: 41467_2024_45561_MOESM5_ESM.xlsx-Sheet1-Unnamed_5; 41467_2024_45561_MOESM5_ESM.xlsx-Sheet2-CHOL
Genes (50): ADAP2, APOL5, ARPC3, BATF3, CCDC88A, CD38, CD48, CLCN6, CNRIP1, CREM, DNHD1, ERVFRD-1, FABP5, FAM209A, FCER2, FGF1, FOSL1, GABPB1, GNG2, HLX, IL10RA, ITGAL, KDM1A, KLHL14, KLRC3, KLRC4-KLRK1, KRT1, KRT73, LAIR2, LAX1, LCP1, LGI4, LSP1, LYL1, MAFB, MEOX2, PECAM1, PNMA5, PRUNE2, RASGRP1, RSPO3, SAFB, SCGB1D1, SIT1, SLAMF8, SNAI3, ST8SIA6, SYT15, TBXA2R, TNFRSF14

Column: 41467_2024_45561_MOESM5_ESM.xlsx-Sheet1-Unnamed_6; 41467_2024_45561_MOESM5_ESM.xlsx-Sheet2-COAD
Genes (106): ADAP2, AHDC1, AKIRIN1, ASPRV1, BATF3, CATSPERG, CCL8, CD38, CD48, CDKN2B, CEP70, CHRNE, CITED1, CMTM3, CNRIP1, COMMD9, CPM, CREM, DUT, EHD2, EMC6, EXO1, FCER2, FOSL1, GCNT3, GNG2, GUCD1, HIGD1A, HLX, HOXB4, HRCT1, IL10RA, IRF9, ITGAL, KBTBD11, KCNJ15, KLF3, KLRC3, KLRC4-KLRK1, KRT1, KRT16, LAIR2, LATS2, LAX1, LCP1, LHX6, LSP1, LYL1, LYPD3, MAB21L1, MAFB, MBOAT4, MFAP3, MGP, MT2A, NDST1, NXN, OASL, OSBPL11, PAPSS1, PDLIM1, PECAM1, PIAS2, PLSCR1, POLE2, PRRX1, PRRX2, PTPN18, RAB1B, RADIL, RAP1B, RASGRP1, RBM47, RDH16, RIGI, ROCK1, RREB1, SGCB, SIT1, SIX4, SLAMF8, SLC18B1, SNAI2, SNAI3, SNUPN, SNX3, SPTSSA, STX2, SYT15, TBXA2R, THRAP3, TLR3, TMEM127, TMEM50A, TNFRSF14, TNIP3, TOM1L2, TP53INP1, TPGS2, TRAPPC10, TRPV3, TRPV6, TSR1, TUBB, TVP23B, ZPLD1

Column: 41467_2024_45561_MOESM5_ESM.xlsx-Sheet1-Unnamed_7; 41467_2024_45561_MOESM5_ESM.xlsx-Sheet2-DLBC
Genes (46): ACTRT2, ADAP2, CAPG, CATSPERG, CCL8, CD38, CPM, CTSV, DNAJC13, DYTN, GAK, HLX, HYDIN, IRF9, ITGAL, KCNJ15, KLF3, KLRC3, KRT38, KRTAP19-6, KRTAP2-4, LEMD1, LIPG, LTA4H, MAFB, MAT1A, MBOAT4, MICA, MT1B, MT2A, OASL, OPTC, PCDHA8, PECAM1, PLEKHH1, PLSCR1, POM121L2, RBM47, RIGI, SLAMF8, SLC18B1, ST8SIA6, TMEM127, TMEM50A, TNFRSF14, TNIP3

Column: 41467_2024_45561_MOESM5_ESM.xlsx-Sheet1-Unnamed_8; 41467_2024_45561_MOESM5_ESM.xlsx-Sheet2-ESCA
Genes (45): BATF3, CAPG, CCL8, CD38, CD48, CMTM3, DUT, FADS3, FCER2, FOSL1, GNG2, HLX, IFNAR2, IL10RA, IRF9, ITGAL, KLRC3, KLRC4-KLRK1, KRT73, LAX1, LCP1, LSP1, LYL1, MEOX2, MGP, MT2A, NDST2, OASL, PDLIM1, PECAM1, PLSCR1, RASGRP1, RBM4B, RCE1, RIGI, SIT1, SLAMF8, SNAI2, SNAI3, SPDYE6, TBXA2R, TLR3, TNFRSF14, TNIP3, TP53INP1

Column: 41467_2024_45561_MOESM5_ESM.xlsx-Sheet1-Unnamed_9; 41467_2024_45561_MOESM5_ESM.xlsx-Sheet2-GBM
Genes (109): ADAP2, ALG3, AMDHD2, APOL5, ARPC3, BHLHE40, C11orf58, CAPG, CCL8, CD48, CDKN2B, CERS2, CFI, CHCHD1, CHRNE, CHST14, CLIC1, CLPTM1L, CLTA, CMTM3, COL4A2, COMMD10, COMMD3, COMMD9, COX7B, CREM, DIAPH2, DNAJC13, DPM3, DUSP6, EEF1B2, EHD2, EIF2D, EIF6, EXT2, FABP5, FOSL1, FOXL2, FZD10, GIPC2, GUCD1, HRCT1, IFNAR2, IL10RA, ITGAL, KCNJ15, KRT73, LAIR2, LATS2, LAX1, LCP1, LSP1, LTA4H, LYL1, LYPD3, MAFB, MAP3K2, MAT1A, MEOX2, MGP, MICA, MT2A, MYL9, OCIAD2, ORAI3, PDLIM1, PECAM1, PEX3, PIGT, PLSCR1, POLR2L, PRDX4, PRRX1, PRRX2, PTGES, PTP4A1, PTPN18, RAB17, RAP1B, RBM47, RGS17, RPL21, RPL8, RREB1, RYK, SBK2, SIT1, SLAMF8, SLC38A9, SNAI2, SNAI3, SNUPN, SNX3, SPTSSA, STT3B, TBC1D4, TBXA2R, TCTN3, TLR3, TMEM127, TMEM208, TMEM50A, TNFRSF14, TNIP3, TP53INP1, TRABD2B, TVP23B, ZDHHC6, ZNF217

Column: 41467_2024_45561_MOESM5_ESM.xlsx-Sheet1-Unnamed_10; 41467_2024_45561_MOESM5_ESM.xlsx-Sheet2-HNSC
Genes (72): ABCB8, AMDHD2, ARPC3, BATF3, C18orf63, CAPG, CCL8, CD38, CD48, CFI, CHCHD1, CLIC1, CLTA, COMMD3, COMMD9, COX7B, CREM, DUSP6, DUT, EEF1B2, EXOSC5, FAM209A, FCER2, GNG2, GUCD1, HLX, HRCT1, IFNAR2, IL10RA, IRF9, ITGAL, KLRC3, KLRC4-KLRK1, LAIR2, LAX1, LCP1, LSP1, LTA4H, LYL1, MT2A, NR1H2, OASL, OCIAD2, ORAI3, PDLIM1, PECAM1, PLSCR1, POLR2L, PPP1R7, PRRX1, PTGES, PTPN18, RASGRP1, RDM1, RIGI, RPL21, SIT1, SLAMF8, SLU7, SNAI3, STX2, SYCP2, SYT15, TCEANC, TLR3, TMEM50A, TNFRSF14, TNIP3, TP53INP1, TUBB, VCP, ZNF92

Column: 41467_2024_45561_MOESM5_ESM.xlsx-Sheet1-Unnamed_11; 41467_2024_45561_MOESM5_ESM.xlsx-Sheet2-KICH
Genes (36): ADAP2, ARHGAP1, ARPC3, CAPG, CD38, CD48, CDKN2B, CHKA, EMC10, GAK, HLX, HSFY2, IL10RA, IRF9, ITGAL, KLRC3, KLRC4-KLRK1, KRT73, LCP1, LSP1, POLR2L, PPP1R15A, PTGES, PYGB, RAB1B, SAFB, SIT1, SLAMF8, SNAI3, SYCP2, SYT2, TMEM208, TNIP3, VCP, ZBTB43, ZDHHC1

Column: 41467_2024_45561_MOESM5_ESM.xlsx-Sheet1-Unnamed_12; 41467_2024_45561_MOESM5_ESM.xlsx-Sheet2-KIRC
Genes (79): ADAP2, AKAP8, AKT1S1, ALG3, ANAPC4, ARPC3, ATXN7L2, BATF3, CAPG, CCDC142, CCDC88A, CCL8, CD38, CD48, CFI, CHRNE, CHST14, CLIC1, CLPTM1L, CMTM3, COMMD3, DNHD1, EEF1B2, EHD2, EXO1, EXOSC5, FABP5, FADS3, FAM209A, GNG2, HLX, IFNAR2, IL10RA, IRF9, ITGAL, KCNMA1, KLRC3, KLRC4-KLRK1, KRT73, LAX1, LCP1, LGI4, LSP1, LTA4H, LYL1, MAFB, MBOAT4, MICA, NDST2, NR1H2, OASL, OCIAD2, ORAI3, PDCD2L, PDLIM1, PLAGL1, POLB, PPP1R7, PRDX4, PTPN18, RASGRP1, RDM1, RIGI, SAFB, SIT1, SLAMF8, SMC4, SNAI3, SPATC1L, STX2, SYT15, TLR3, TMEM208, TMEM50A, TNFRSF14, TNIP3, TP53INP1, TSEN15, TUBB

Column: 41467_2024_45561_MOESM5_ESM.xlsx-Sheet1-Unnamed_13; 41467_2024_45561_MOESM5_ESM.xlsx-Sheet2-KIRP
Genes (57): ADAP2, AKAP8, ARPC3, ASPRV1, BATF3, C18orf63, CD38, CD48, CLIC1, CMTM3, CNRIP1, COMMD3, EEF1B2, FABP5, FAM209A, FCER2, GABPB1, GNG2, HLX, IFNAR2, IL10RA, IRF9, ITGAL, KCNMA1, KLRC3, KLRC4-KLRK1, LAX1, LCP1, LSP1, LTA4H, LYL1, MAFB, MBOAT4, NEUROG1, NR1H2, OASL, ORAI3, PDLIM1, PECAM1, POLB, POLR2L, PPP1R7, PTPN18, PXT1, RAP1B, RASGRP1, RDH16, RIGI, RPS4Y1, SIT1, SLAMF8, SNAI3, TCEANC, TLR3, TNFRSF14, TNIP3, TP53INP1

Column: 41467_2024_45561_MOESM5_ESM.xlsx-Sheet1-Unnamed_14; 41467_2024_45561_MOESM5_ESM.xlsx-Sheet2-LAML
Genes (70): ADAP2, AHDC1, ALG11, AMDHD2, ANO3, ASPRV1, ATXN7L2, CCL8, CD48, CDKN2B, CLCN6, COL4A2, CREM, DDN, GIPC2, GNAL, GNG2, IL10RA, IRF9, ITGAL, KLF3, KLHL14, KLRC3, KLRC4-KLRK1, KRT1, KRT73, LAX1, LGI4, LHX6, LIPG, LSP1, MAFB, MAGEE1, MAGI2, MAT1A, MBOAT4, MEOX2, MGP, MT2A, MYL9, NMU, OASL, OR2AT4, PMM1, PRRX1, PRRX2, RASGRP1, RDH16, RIGI, RSPO3, SIT1, SIX4, SLAMF8, SLC18B1, SNAI2, SPMIP9, SYCP2, TBC1D4, TCEAL2, TCEANC, TFPI2, TNFRSF14, TNIP3, TOM1L2, TRABD2B, TRAPPC10, TRPV3, UBE4A, WFS1, ZNF721

Column: 41467_2024_45561_MOESM5_ESM.xlsx-Sheet1-Unnamed_15; 41467_2024_45561_MOESM5_ESM.xlsx-Sheet2-LGG
Genes (145): ABCB8, ACOT12, ADAM2, ADAP2, AKIRIN1, AKR1C2, AKT1S1, ALG3, AMDHD2, APOL5, ARHGAP1, ARPC3, BATF3, BHLHE40, CAPG, CD48, CERS2, CETN2, CFI, CHRNB4, CHRNE, CHST14, CLIC1, CLPTM1L, CMTM3, COL4A2, COMMD10, COPB2, CPM, CREM, DNAJC13, DUSP6, DYTN, EHD2, EIF6, EMC10, EMC6, ERVFRD-1, EXT2, FABP5, FADS3, FAM209A, FGF1, FOSL1, FOXL2, GABPB1, GCNT3, GIPC2, HLX, HOXB4, HRCT1, HS2ST1, HYDIN, IFNAR2, IL10RA, IRF9, ITGAL, KCNJ15, KLF3, KLHL26, KRT73, LAIR2, LATS2, LAX1, LCP1, LRGUK, LSP1, LTA4H, LYL1, LYPD3, MAFB, MAP3K2, MAT1A, MEOX2, MGP, MICA, MT1B, MT2A, MYL9, NAB2, NR1H2, OASL, OCIAD2, OR10R2, ORAI3, PDLIM1, PECAM1, PIGT, PLAGL1, PLSCR1, POLR2L, PPP1R15A, PRDX4, PRRX1, PTGES, PTP4A1, PTPN18, RAB1B, RAP1B, RASSF8, RBM47, RDM1, RIGI, ROCK1, RREB1, SAYSD1, SBK2, SCMH1, SDAD1, SIT1, SLAMF8, SLC38A9, SLC47A2, SMC4, SNAI2, SNAI3, SNUPN, SNX3, SPDYE6, SPTSSA, SRD5A1, STT3B, STX2, TBC1D4, TBXA2R, TCTN3, TFPI2, THRAP3, TLR3, TMEM127, TMEM164, TMEM208, TMEM238, TMEM50A, TNFRSF14, TNIP3, TP53INP1, TRABD2B, TUBB, TVP23B, VCP, ZDHHC1, ZDHHC6, ZNF217, ZNF69

Column: 41467_2024_45561_MOESM5_ESM.xlsx-Sheet1-Unnamed_16; 41467_2024_45561_MOESM5_ESM.xlsx-Sheet2-LIHC
Genes (72): ADAP2, ARPC3, ASPRV1, BATF3, CAPG, CCL8, CD38, CD48, CLIC1, CLTA, CMTM3, CNRIP1, CPM, EHD2, ERVFRD-1, FABP5, FAM209A, FCER2, FGF1, FOSL1, FOXE3, FOXL2, FUT5, GNG2, HOXB4, IFNAR2, IL10RA, IRF9, ITGAL, KCNMA1, KDM1A, KLHL14, KLRC3, KLRC4-KLRK1, KRT73, LAIR2, LAX1, LCP1, LHX6, LSP1, LTA4H, LYL1, MAB21L1, MAFB, MTMR9, MYL9, PECAM1, PLAGL1, PLEKHH1, PLSCR1, PPP1R7, PRRX1, PRUNE2, PTPN18, RASGRP1, RIGI, RPL21, RPL8, SIT1, SLAMF8, SLC18B1, SNAI3, SPATC1L, ST8SIA6, TBXA2R, TCEAL2, TLR3, TMEM208, TNFRSF14, TNIP3, UNC5D, VCP

Column: 41467_2024_45561_MOESM5_ESM.xlsx-Sheet1-Unnamed_17; 41467_2024_45561_MOESM5_ESM.xlsx-Sheet2-LUAD
Genes (80): AAMDC, ADAP2, ARPC3, BATF3, C6orf120, CAPG, CCL8, CD38, CD48, CLIC1, CLTA, CMTM3, CNRIP1, COMMD10, COMMD3, COMMD9, COX7B, CREM, DUT, EEF1B2, EID1, EMC6, FABP5, FADS3, FCER2, FOSL1, GABPB1, GIPC2, GNG2, GUCD1, HRCT1, IL10RA, IRF9, ITGAL, KCNA5, KCNMA1, KLRC3, KLRC4-KLRK1, LAX1, LCP1, LGI4, LHX6, LSP1, LYL1, LYPD3, MAFB, MICA, MT2A, MYL7, MYL9, NR1H2, OASL, OSBPL11, PAPSS1, PDYN, PECAM1, PEX3, PLAGL1, PLSCR1, POLR2L, PPP1R15A, RAP1B, RASSF8, RDH16, RIGI, RPL21, RSPO3, SIT1, SLAMF8, SNAI3, SNX3, ST8SIA6, STX2, SYT15, TBC1D4, TBXA2R, TLR3, TNFRSF14, TNIP3, UVRAG

Column: 41467_2024_45561_MOESM5_ESM.xlsx-Sheet1-Unnamed_18; 41467_2024_45561_MOESM5_ESM.xlsx-Sheet2-LUSC
Genes (117): ABCG8, ADAP2, AMDHD2, ANAPC4, ANO3, APOLD1, ARPC3, BATF3, C11orf58, C18orf63, CAPG, CCL8, CD38, CD48, CERS2, CFI, CHCHD1, CLIC1, CMTM3, CNRIP1, COMMD10, COMMD3, COMMD9, COX7B, CREM, DMXL1, DRC8, DUSP6, EEF1B2, EHD2, EID1, FADS3, FGF1, GAB1, GABPB1, GIPC2, GNG2, GUCD1, HECTD2, HIGD1A, HLF, HLX, HRCT1, HYDIN, IFNAR2, IL10RA, IRF9, ITGAL, KBTBD11, KCNA5, KCNJ15, KCNMA1, KLRC3, KLRC4-KLRK1, LAIR2, LATS2, LAX1, LCP1, LGI4, LSP1, LTA4H, LYL1, MAFB, MBOAT4, ME3, MEOX2, MFAP3, MGP, MT2A, MYL9, OASL, PAPSS1, PECAM1, PEX3, PLSCR1, PMM1, POLB, POLR2L, PPP1R15A, PPP1R7, PRDX4, PRUNE2, PTPN18, RAB17, RAP1B, RASGRP1, RBM47, RIGI, RPL21, RPS4Y1, RSPO3, SENP8, SGCB, SIT1, SLAMF8, SLC38A9, SLU7, SNAI3, SNX14, SNX3, SPTSSA, ST8SIA6, STT3B, STX2, SYT15, TBXA2R, TCEANC, TCTN3, TLR3, TMEM208, TMEM50A, TNFRSF14, TNIP3, TP53INP1, WFS1, ZDHHC6, ZNF69

Column: 41467_2024_45561_MOESM5_ESM.xlsx-Sheet1-Unnamed_19; 41467_2024_45561_MOESM5_ESM.xlsx-Sheet2-MESO
Genes (36): ADAP2, ARPC3, BATF3, CCL8, CD38, CD48, CLIC1, DNAJC13, EMC6, GAK, GNG2, IFNAR2, IL10RA, IRF9, ITGAL, KLRC3, KLRC4-KLRK1, LAIR2, LAX1, LCP1, LSP1, LYL1, MAFB, OASL, OSBPL11, PECAM1, PLEKHH1, PLSCR1, PTGES, PTPN18, RASGRP1, SIT1, SLAMF8, TMEM127, TMEM50A, TNFRSF14

Column: 41467_2024_45561_MOESM5_ESM.xlsx-Sheet1-Unnamed_20; 41467_2024_45561_MOESM5_ESM.xlsx-Sheet2-OV
Genes (83): ADAP2, AMDHD2, ARHGAP1, ARPC3, BATF3, BHLHE40, CAPG, CCL8, CD38, CD48, CDKN2B, CFI, CHRNB4, CLIC1, CLPTM1L, CMTM3, CNRIP1, COMMD3, COMMD9, COX7B, CREM, DNAJC13, EHD2, FABP5, FADS3, FAM209A, FCER2, FOXR2, GNG2, GUCD1, HLX, IFNAR2, IL10RA, IRF9, ITGAL, KCNJ15, KLRC3, KLRC4-KLRK1, KRT16, KRTAP19-6, LAIR2, LAX1, LCP1, LSP1, LYL1, LYPD3, MAFB, MBOAT4, MICA, MMGT1, MPP7, MT2A, NDST2, OASL, PECAM1, PLSCR1, PMM1, PRRX1, PRRX2, PTPN18, RAB1B, RASGRP1, RCE1, RIGI, SAYSD1, SGCB, SIT1, SLAMF8, SNAI2, SNAI3, SNX3, SPIN2B, SPTSSA, TBXA2R, TFPI2, TLR3, TMEM127, TMEM50A, TNFRSF14, TNIP3, TP53INP1, VCP, VN1R4

Column: 41467_2024_45561_MOESM5_ESM.xlsx-Sheet1-Unnamed_21; 41467_2024_45561_MOESM5_ESM.xlsx-Sheet2-PAAD
Genes (77): ADAP2, ANAPC4, APOLD1, ARL17A, ASPRV1, ATXN7L2, BATF3, C18orf63, C6orf120, CCL8, CD38, CD48, CHRNE, CNRIP1, CREM, CWF19L2, DCAF17, DMXL1, DNHD1, DYTN, ERVFRD-1, FADS3, FAM209A, FCER2, GAB1, GABPB1, GNG2, HLX, IL10RA, IRF9, ITGAL, KCTD20, KLHL14, KLRC3, KLRC4-KLRK1, KRT1, KRT73, LAX1, LCP1, LHX6, LSP1, LYL1, MEOX2, MGP, NDST1, NDST2, OSBPL11, PECAM1, PEX3, PHIP, PIAS2, PLAGL1, PRRX1, PXT1, RASGRP1, RIGI, RIOK1, RSPO3, SCGB1D1, SIT1, SLAMF8, SNAI3, SNX3, SYT15, TBC1D4, TBXA2R, TCEANC, THRAP3, TNIP3, TP53INP1, TTC28, USP24, UVRAG, ZBTB35, ZNF479, ZNF829, ZNF92

Column: 41467_2024_45561_MOESM5_ESM.xlsx-Sheet1-Unnamed_22; 41467_2024_45561_MOESM5_ESM.xlsx-Sheet2-PCPG
Genes (74): ADAP2, APOLD1, ARHGAP1, BATF3, BHLHE40, CAPG, CCL8, CD38, CD48, CDKN2B, CFI, CHRNE, CLIC1, CMTM3, COL4A2, CREM, DUSP6, EHD2, EIF6, EMC6, EXT2, FABP5, FCER2, FOSL1, FOXE3, HLX, IL10RA, IRF9, ITGAL, KCNJ15, KLRC3, KLRC4-KLRK1, KRTAP19-6, LATS2, LAX1, LCP1, LHX6, LIPG, LYL1, MAFB, MGP, MICA, NCKIPSD, NDST1, OASL, OCIAD2, PDLIM1, PDYN, PECAM1, PLSCR1, PNMA5, POLR2L, PPP1R7, PRDX4, PRRX1, PUF60, RAP1B, RASGRP1, RIGI, RPL21, RPL8, RPS4Y1, SIT1, SLAMF8, SNAI2, SNAI3, ST8SIA6, SYT15, TBXA2R, TLR3, TNFRSF14, TNIP3, TRPV6, ZNF217

Column: 41467_2024_45561_MOESM5_ESM.xlsx-Sheet1-Unnamed_23; 41467_2024_45561_MOESM5_ESM.xlsx-Sheet2-PRAD
Genes (101): ADAP2, AHDC1, AMY1B, ANAPC4, APOL5, ATXN7L2, BATF3, BHLHE40, CAPG, CCDC150, CCDC88A, CCL8, CD48, CDKN2B, CFI, CHRNB4, CHRNE, CMTM3, CNRIP1, COL4A2, CREM, CWF19L2, DUSP6, EHD2, EXO1, FCER2, FGF1, FZD10, GIPC2, GJB4, GNAL, GNG2, HLF, HLX, IFNAR2, IGLON5, IL10RA, IRF9, ITGAL, KCNMA1, KLRC3, KLRC4-KLRK1, KRT1, LAIR2, LAX1, LEMD1, LSP1, LYL1, MAFB, MAP3K2, MBOAT4, MEOX2, MGP, MYL9, NAB2, NDST2, OASL, OPTC, OR2AT4, OSBPL11, PDLIM1, PECAM1, PLAGL1, PLSCR1, POLE2, PPP1R15A, PRRX1, PRRX2, PTBP2, RADIL, RAP1B, RASGRP1, RBFOX2, RBM4B, RDM1, RIGI, SGCB, SIT1, SLAMF8, SLC18B1, SLC38A9, SMC4, SNAI2, SNAI3, SNX3, SORCS1, SPDYE6, STX2, SYT15, SYT2, TBXA2R, TCEAL2, TLR3, TNIP3, TPGS2, TRABD2B, TRPV3, TTC28, UVRAG, VN1R4, ZNF461

Column: 41467_2024_45561_MOESM5_ESM.xlsx-Sheet1-Unnamed_24; 41467_2024_45561_MOESM5_ESM.xlsx-Sheet2-READ
Genes (50): ADAP2, ASPRV1, BATF3, CCDC88A, CCL8, CD38, CD48, CHCHD1, CHRNE, CNRIP1, COMMD3, COX7B, CREM, FCER2, FZD10, GCNT3, GNG2, HIGD1A, IL10RA, IRF9, ITGAL, KCNJ15, KLRC3, KLRC4-KLRK1, KRT38, KRT73, LAX1, LCP1, LSP1, MAFB, MT4, OASL, OPTC, PAPSS1, PDE8B, PECAM1, PTGES, RAP1B, RASGRP1, SENP8, SLAMF8, SNAI3, SNX3, STX2, TFPI2, TLR3, TMEM50A, TNFRSF14, TNIP3, TP53INP1

Column: 41467_2024_45561_MOESM5_ESM.xlsx-Sheet1-Unnamed_25; 41467_2024_45561_MOESM5_ESM.xlsx-Sheet2-SARC
Genes (60): ADAP2, ALG3, AMDHD2, ARPC3, BATF3, CCL8, CD38, CD48, CHCHD1, CLIC1, CLTA, CMTM3, COMMD3, COMMD9, CREM, DPM3, EIF6, EXOSC5, FADS3, FAM209A, GAK, IFNAR2, IL10RA, IRF9, ITGAL, LAIR2, LAX1, LCP1, LSP1, LYL1, LYPD3, MT2A, OASL, ORAI3, PDLIM1, PECAM1, PLSCR1, POLB, POLR2L, PPP1R7, PTGES, PTPN18, RASGRP1, RBM47, RIGI, SIT1, SLAMF8, SNAI3, SNX14, SPDYE6, TLR3, TMEM127, TMEM208, TMEM50A, TNFRSF14, TNIP3, TRAPPC10, USP24, VCP, WDR70

Column: 41467_2024_45561_MOESM5_ESM.xlsx-Sheet1-Unnamed_26; 41467_2024_45561_MOESM5_ESM.xlsx-Sheet2-SKCM
Genes (63): ADAP2, ARHGAP1, ARPC3, BATF3, CAPG, CCL8, CD38, CD48, CLIC1, CMTM3, COMMD9, EHD2, FAM209A, GAK, GIPC2, HOXB4, IFNAR2, IL10RA, IRF9, ITGAL, KCNC3, KCNMA1, KLHL26, KLRC3, KLRC4-KLRK1, LAIR2, LAX1, LCP1, LSP1, LTA4H, LYL1, MAFB, MBOAT4, MT1B, NDST2, NR1H2, OASL, ORAI3, OSBPL11, PDLIM1, PECAM1, PLSCR1, PPP1R7, PTPN18, PXT1, RASGRP1, RBM47, RIGI, RSPO3, SIT1, SLAMF8, SNAI3, SNX3, SYT15, TCEANC, TLR3, TMEM127, TMEM238, TNIP3, TP53INP1, TRAPPC10, VCP, ZNF217

Column: 41467_2024_45561_MOESM5_ESM.xlsx-Sheet1-Unnamed_27; 41467_2024_45561_MOESM5_ESM.xlsx-Sheet2-STAD
Genes (56): ADAP2, ARPC3, BATF3, CAPG, CCL8, CD38, CD48, CLIC1, CMTM3, COMMD9, DUT, EMC6, FCER2, GABPB1, GNG2, HLX, IFNAR2, IL10RA, IRF9, ITGAL, KDM6A, KLRC3, KLRC4-KLRK1, KRT73, LAIR2, LAX1, LCP1, LSP1, LTA4H, LYL1, MAFB, MT2A, NR1H2, OASL, PDLIM1, PECAM1, PLSCR1, POLB, POLR2L, PRRX1, PTGES, RASGRP1, RCE1, RIGI, SIT1, SLAMF8, SNAI2, SNAI3, TLR3, TMEM208, TMEM50A, TNFRSF14, TNIP3, TP53INP1, TRAPPC10, TVP23B

Column: 41467_2024_45561_MOESM5_ESM.xlsx-Sheet1-Unnamed_28; 41467_2024_45561_MOESM5_ESM.xlsx-Sheet2-TGCT
Genes (71): ADAP2, AKT1S1, ALG3, ANAPC4, ARPC3, BATF3, BHLHE40, CAPG, CATSPERG, CCL8, CD38, CD48, CLPTM1L, COMMD3, COMMD9, CPM, DNHD1, DPM3, DUT, EEF1B2, EXOC8, EXOSC5, FCER2, FOXE3, FUT5, GAK, GUCD1, IFNAR2, IL10RA, IRF9, ITGAL, KLRC3, KLRC4-KLRK1, KRT73, LAX1, LCP1, LHX6, LSP1, LTA4H, LYL1, MAFB, MT4, NDST2, NR1H2, OASL, PDCD2L, PPP1R15A, PPP1R7, PTPN18, RASGRP1, RDH16, RIGI, RP1L1, RPS4Y1, SAYSD1, SIT1, SLAMF8, SNAI3, SPDYE6, SPMIP9, SPTSSA, TBC1D4, TCEANC, TMEM238, TMEM50A, TNFRSF14, TNIP3, TP53INP1, UVRAG, ZBTB43, ZNF829

Column: 41467_2024_45561_MOESM5_ESM.xlsx-Sheet1-Unnamed_29; 41467_2024_45561_MOESM5_ESM.xlsx-Sheet2-THCA
Genes (120): ABCG8, ACOT12, ADAM2, ADAP2, ALG3, AMDHD2, ARPC3, ASPRV1, BATF3, CAPG, CCDC142, CCDC150, CCDC88A, CCL8, CD38, CD48, CFI, CHCHD1, CHRNE, CLIC1, CMTM3, CNRIP1, COMMD3, COMMD9, CPM, CREM, DNHD1, DPM3, DUT, EEF1B2, EIF6, ERVFRD-1, EXO1, FABP5, FADS3, FAM209A, FCER2, FUT5, GABPB1, GAK, GIPC2, GNG2, GUCD1, HOXB4, HRCT1, IFNAR2, IL10RA, IRF9, ITGAL, KCNMA1, KCTD20, KLRC3, KLRC4-KLRK1, KRT1, KRT73, LAIR2, LAX1, LCP1, LGI4, LHX6, LSP1, LTA4H, LYL1, MAB21L1, MBOAT4, MEOX2, MGP, MT1B, MT2A, NR1H2, OASL, OR2AT4, ORAI3, OSBPL11, PDYN, PECAM1, PLAGL1, PLSCR1, PMM1, POLB, POLR2L, PRDX4, PRRX1, PRRX2, PTGES, PTPN18, PXT1, RAP1B, RASGRP1, RCE1, RDH16, RDM1, RIGI, RIOK1, RPL21, RPL8, RSPO3, SAFB, SBK2, SIT1, SLAMF8, SNAI2, SNAI3, SPATC1L, SPDYE6, SYT15, TLR3, TMEM208, TMEM238, TMEM50A, TNFRSF14, TNIP3, TP53INP1, TRPV3, TUBB, USP24, UVRAG, VCP, WDR70, ZNF92

Column: 41467_2024_45561_MOESM5_ESM.xlsx-Sheet1-Unnamed_30; 41467_2024_45561_MOESM5_ESM.xlsx-Sheet2-THYM
Genes (99): ABCB8, ACTRT2, ADAP2, AKT1S1, ALG3, AMDHD2, APOLD1, BATF3, BHLHE40, CAPG, CATSPERG, CCL8, CD48, CDH22, CFI, CHCHD1, CLIC1, COX7B, CPM, CREM, DNHD1, DPM3, EEF1B2, EIF6, EXOSC5, FAM209A, FCER2, FGF1, FOSL1, FUT5, GAK, GJB4, GUCD1, HLX, HOXB4, HSFY2, IFNAR2, IL10RA, IRF9, ITGAL, KCNA5, KCNMA1, KLRC3, KLRC4-KLRK1, KRT1, LAIR2, LAX1, LEMD1, LGI4, LRGUK, LSP1, LTA4H, LYL1, MACROD1, MAFB, MBOAT4, ME3, METTL2B, MGP, MICA, MT2A, NCKIPSD, NMU, NR1H2, NXN, OASL, OR2AT4, ORAI3, PDCD2L, PDLIM1, PECAM1, PLAGL1, POLR2L, PPP1R15A, PRDX4, PRRX2, PTGES, PTPN18, PUF60, PYGB, RAP1B, RBM47, RDH16, RPL21, RPL8, SLAMF8, SLC9A2, SNAI3, SPMIP9, SRD5A1, ST8SIA6, TMEM127, TMEM238, TMEM50A, TNFRSF14, TNIP3, USP5, UVRAG, ZPLD1

Column: 41467_2024_45561_MOESM5_ESM.xlsx-Sheet1-Unnamed_31; 41467_2024_45561_MOESM5_ESM.xlsx-Sheet2-UCEC
Genes (63): ABCB8, ADAP2, AKT1S1, AMDHD2, ARPC3, BATF3, CAPG, CCL8, CD38, CD48, CHCHD1, CLIC1, CLTA, CMTM3, COMMD9, COX7B, CREM, DUT, EIF6, EXOSC5, FADS3, FCER2, FOSL1, GJB4, GUCD1, HLX, IFNAR2, IL10RA, ITGAL, KLRC3, KLRC4-KLRK1, LAIR2, LAX1, LCP1, LSP1, LYL1, MAFB, MICA, MT2A, NR1H2, OASL, OSBPL11, PDCD2L, PECAM1, PLSCR1, PPP1R7, PRDX4, PRRX2, PTGES, PTPN18, RAP1B, RASGRP1, SIT1, SLAMF8, SNAI3, SNX3, TFPI2, TMEM208, TMEM50A, TNFRSF14, TNIP3, TP53INP1, TRABD2B

Column: 41467_2024_45561_MOESM5_ESM.xlsx-Sheet1-Unnamed_32; 41467_2024_45561_MOESM5_ESM.xlsx-Sheet2-UCS
Genes (45): ADAP2, AMDHD2, ARPC3, CAPG, CCL8, CD38, CD48, CHCHD1, COMMD9, COX7B, DUT, EEF1B2, EIF2D, EIF6, FADS3, FCER2, GABPB1, GAK, GIPC2, IFNAR2, IL10RA, ITGAL, LAX1, LCP1, LSP1, LTA4H, LYL1, ME3, OASL, OCIAD2, OLA1, PECAM1, RASGRP1, RIGI, SIT1, SLAMF8, SLC18B1, SNAI3, SPDYE6, SRD5A1, TLR3, TMEM50A, TNFRSF14, TNIP3, TVP23B

Column: 41467_2024_45561_MOESM5_ESM.xlsx-Sheet1-Unnamed_33; 41467_2024_45561_MOESM5_ESM.xlsx-Sheet2-UVM
Genes (64): ADAP2, AKIRIN1, ARPC3, BATF3, C18orf63, CAPG, CCL8, CD38, CD48, CLOCK, COMMD10, CREM, DIAPH2, DMXL1, DNAJC13, FABP5, FASTKD1, FCER2, FOSL1, GABPB1, GIPC2, HOXB4, HS2ST1, IFNAR2, IL10RA, IRF9, ITGAL, KLRC3, KLRC4-KLRK1, KRT1, KRT16, KRT73, LAIR2, LAX1, LCP1, LSP1, MAFB, MAP3K2, PECAM1, PLAGL1, PTBP2, PXT1, RAP1B, RASGRP1, RBFOX2, RIGI, RSPO3, SGCB, SIT1, SLAMF8, SLC38A9, SNAI3, SNX14, SPOPL, SPTSSA, STX2, SYT15, TCEANC, TLR3, TMEM50A, TNIP3, TP53INP1, TVP23B, ZDHHC6
